Gene lists read by software from the paper's tables and supplementary files (Rummagene). Names were converted to human gene symbols, whatever the organism studied; row order is not kept.

Genes (102): EDNRB, PNLIPRP2, OR1D2, GYG1, CCL3, TRIM23, FLNB, RAD51B, ISG20L2, S100A6, DUSP7, IFT57, ADRA1D, GPR157, STRAP, MOS, CHRNE, TRIAP1, YARS2, TH, SLC24A4, RHOQ, OR1D4, MIS12, COL3A1, SPON2, LIN7C, P2RX6, BIN1, ATP6V1B2, LEFTY1, LYN, HTR3A, PKD2, TNRC18, PRKAR2A, GEN1, PSMB3, MMP17, ERC2, DMRT2, GLP1R, GRIN2C, RASEF, HMGB1, ADRB3, ARHGEF7, GRIN2B, CTNND2, MAML2, IL26, NDUFV2, ARHGAP27, TAF7, GDI1, NDFIP2, FHL1, COX7A2L, HHAT, IL23R, LRRK2, CA7, BRIP1, TAOK1, SMPD4, CYP2B6, KCNQ1, CKAP2, RNF113B, PF4V1, AGT, TFF1, VAMP7, TJP1, IL12RB1, PHF8, CAMK2A, MBD3L4, NDUFA9, PRKAB1, FOXJ1, MRPS35, PENK, CD81, TRIM22, TREML1, PDXK, MAPK1, PTPRC, ARSI, RAD17, UBE2S, DPP10, OR4K17, PGK2, ASAP2, ITGA5, GABRR1, TSC2, SMAD2, LIME1, RRM1
Column: pone.0200003.s006.txt--Unnamed_1042

Genes (103): HYKK, CCR3, NDUFS8, STRN3, ABCC8, CHD4, FTH1, MAMSTR, GSTP1, DGKQ, ABCA3, TRNT1, WNT3A, SMYD3, PTPN6, TBC1D20, ASCL1, HOXB8, CARMIL2, OR1D2, PDE6C, DRD5, PTPN11, F2RL1, DEFB112, NPRL2, LYPLA1, RTF1, RAB32, F7, OR4C3, PDPN, TMEFF2, WNT5A, OR13C9, RAB37, STK10, TP53TG5, HMGB1, CTSH, PLXNA4, ANAPC11, STAT3, MYH8, IL3, MEN1, MARVELD2, PIKFYVE, ABCC10, SMAD2, ZDHHC8, SLC7A6, FOLR1, FBP1, DAPK3, CYTIP, ZNF354C, SLC6A5, GTF2F1, TCF7L2, ROCK2, HBG1, PSMA4, FTCD, H2BC15, FLT3, SHANK2, COMT, HSP90AB1, GUCY1B1, TAF6, BCCIP, YAP1, ARHGEF4, YME1L1, RRAS2, ADAM8, IDE, PYCARD, KIFC3, PDX1, DACH1, EYA1, ADM, SYT4, HIF1A, NLRP3, CEP43, MAPK9, AGXT, RERE, BRPF3, PARK7, PACSIN2, PIK3CA, PPARGC1A, OR5L1, NUP153, SF3A3, GALC, MUC20, EXTL1, TSPAN7
Column: pone.0200003.s006.txt--Unnamed_1043

Genes (105): BRINP2, IDO2, CDK9, SNAI2, SREBF2, NOD1, ATF5, KRT24, ACRV1, USP17L5, PPARGC1A, GRIN2B, OAS3, ANG, CALM2, AKT1, CHCHD4, NAP1L1, HAND1, NRP1, TAF15, PAX8, SHH, HIC1, PLA2G4A, RASA3, GATAD2B, IFNK, RRP1B, CDC42BPB, KHDRBS1, SCN5A, PPP1R15A, SLC9A1, CDH2, BARHL1, UCP2, TGFB1, CCL21, JAGN1, ADCY9, BRAF, EZR, MAP3K2, FZD6, ITGA10, FAM3D, CDON, STX10, CHMP2B, PEX13, AKR1C3, PAX7, CAMK2D, STMN1, NTF4, RGS8, TNF, RPGR, CADPS2, OPN1MW2, HFE, AXL, STOML2, MTARC1, SMAD1, ZNF346, FBXW11, CCT5, ANGPTL4, LAMTOR4, CNTN1, MLYCD, ORAI2, SLC22A12, C2CD4B, RPS6KA1, H1-3, CD86, GCNT4, IDH3B, MTOR, ARHGAP28, FHL2, TERF2, PSMD10, CCR2, ACMSD, IGF2BP2, SLC22A5, RING1, CEBPG, ATP5MGL, TBX15, SLITRK6, MAP3K8, FAM107B, EZH2, COL22A1, HMG20B, IRAK2, ATAD3B, TMEM259, IFNA17, TFDP2
Column: pone.0200003.s006.txt--Unnamed_1044

Genes (105): TNFSF8, KICS2, BMP4, ANK2, PUM2, OR4D11, CIB2, CXADR, FPR1, PCK1, INPPL1, AQP6, F11R, MMP9, RARG, ZNF177, OR5M9, AGTRAP, ANXA5, HLA-DMB, FGF10, CST7, EDNRB, RGS12, DICER1, ASL, TCF4, RIMS2, BCL2, NPAS1, SYNE1, ABCC4, RAMP1, TMED5, ANGPTL3, MAPK3, SIPA1L1, RPS27L, ITGA1, PRKCI, IGL, HAUS5, ERAP2, SSBP1, FLRT3, KLHL22, AHNAK2, PRKG1, RMND1, LRRK2, OR5J2, MRE11, PRLR, ATP5F1C, APOA4, FANCD2, CRIPTO, MTHFR, CEP83, TRAPPC10, PSG7, CYSLTR2, RAB33B, STRA8, PADI4, CCNT1, PAK5, RNF20, PATZ1, CNOT6, DNLZ, LGALS3BP, TNIK, MUC1, TRIM28, ADCYAP1, ALDH9A1, SCRN2, ZNF268, CRHR2, EPOR, ALDH1A1, DISP3, CTNNA1, PTGFR, SVIP, CXCR4, TLR4, SREBF2, NMNAT3, ADGRD2, ABCG1, CAVIN3, DLG5, RAPGEF2, NKD1, COA1, ATP6V1B1, CYFIP1, CAPZA1, SCAMP3, CAPN6, ATP8B1, VPS9D1, HEXB
Column: pone.0200003.s006.txt--Unnamed_1045

Genes (103): ARF6, KLK7, GLS2, ACVR2A, PLBD1, ACSM6, RAD54B, IRAK1, ABL1, CARTPT, DHFR, F12, PBLD, ISG20, SPDYA, PTGS2, LY96, FCN3, CGRRF1, AKT1, TRPM3, PIK3C2G, TNFSF9, P2RY1, TGFBR1, SPRR2E, PLEK, NOX4, TBCE, CPN1, SNX17, AKAP13, PIN1, BACH1, CDKN1C, ERBB2, RAB35, GBP5, RPS20, PIGQ, LRRN1, AKR1B1, IL7, PIWIL1, PKD2, TRA2A, OR2T27, CCND2, SPICE1, ZNF568, ARL3, HDHD5, TREM1, CDC42, BMP6, FLT1, KCNC2, TOM1L2, SRY, ABCB5, RAB43, DNAJB9, ABTB3, ACVRL1, HSPA1B, NRG3, SYNCRIP, SPINK1, ADRB2, SAE1, FGD6, YES1, CELF1, PSEN1, SNAP29, EXOC5, NR3C2, NRXN1, SIK2, TEPSIN, CYC1, NCF1, HEMK2, ZEB2, FABP1, INPP4A, SLC8A1, CRTC3, MMP27, ATP6V1E2, SIRT4, CLPS, WWC1, COL1A2, AMBRA1, TSPYL2, CFLAR, NANOS3, KRTAP17-1, MDM2, SRPK1, ACSM2B, FSCN1
Column: pone.0200003.s006.txt--Unnamed_1046

Genes (104): NR1I2, SRGAP2C, HDAC4, TMEM109, NKX2-8, NCS1, PSMA2, PTTG2, FZD9, CHRNB4, ZNF385A, HCFC1, TOLLIP, SLC30A8, IL13, KCTD21, SAMHD1, CD36, PKHD1, UGGT2, SAXO1, SLC2A3, RIPK2, TRPC6, EPHB6, AGAP2, ABR, RNF20, DISC1, OR2C1, BTG2, CDH3, GNAI3, CYTL1, KCND1, RPGR, STK25, CEBPB, SEMA4F, OR6P1, AVP, RBM34, UBE3C, KATNB1, PHF13, DHDDS, PTGR3, CNTF, TRAPPC10, EPGN, EXOSC6, RYR1, HM13, RETSAT, BMERB1, PLA2G15, PSMA7, MEIS2, ULK1, BOD1L2, PSMD3, RPRM, RNF128, KCNJ15, FES, FEM1A, JTB, ALOX5, SCAF4, SERPINA9, PRPF19, GET4, DDX60, AGER, SLC8A3, RYK, CHGA, SMARCD1, MAPK3, SVOPL, FNIP1, KANK1, CLASP1, KLF11, TLR3, RPL39, POU2AF1, NPNT, OSBPL10, PLXNB3, MCRIP1, TGFB1, XPA, ERAP2, ATAD3A, OR5D18, NADSYN1, MECOM, MAP1LC3C, TRIOBP, CD3E, EXOC3L2, TNKS, CENPI
Column: pone.0200003.s006.txt--Unnamed_1047

Genes (100): NME3, TRIM16, GCSAM, HIPK3, TLR3, STS, CTR9, RPS6KA1, APP, UTS2B, ADGRB3, KDM5B, SRP54, GTF2IRD2B, LAMC3, ACSBG2, CDK1, SERPINF2, NME5, KIF20A, PPM1A, TP53BP2, BAG1, DVL2, MTCH1, PRNP, XPR1, YIPF5, SSX3, AGT, GJD2, TEFM, P2RY12, B4GALT7, VCAM1, H4C9, MYL4, PDGFRA, CXCL10, WASF3, SERPINB3, KDELR3, GLS, PLXNB1, MPC1, CTSZ, RBM38, HERPUD1, PIP5K1C, WNT10B, RPS3, AIFM2, EGR1, LEP, RHAG, AP2S1, MEIS3, DCN, CCL8, BIRC2, CYP2E1, MAP4, LRRTM4, JAK3, FGFR2, CYP2F1, NGEF, GSTO1, SNX11, EFNB2, MYO18A, TARS2, APOA5, TLR2, EPRS1, ESPL1, KNDC1, NOD2, CAPN10, ZDHHC11B, FABP4, CERS1, RASA3, MST1R, YES1, DEFB126, TNFSF11, RIPK1, OR7A10, ITGB8, PSME3, IL5, CYB5R5, TNFRSF21, FOXJ2, DEFB135, DDX24, THBS4, ACTG1, HTR3C
Column: pone.0200003.s006.txt--Unnamed_1048

Genes (101): CLEC5A, KCNRG, C4BPB, ADGRB2, TMEM109, XPO7, PDK1, GLDN, LIG4, EMC4, CCDC93, EPHB2, SLC25A6, SLC25A5, PARK7, EVC2, MAP3K20, NEDD4, BCL2, DUSP19, NEU1, OR4K1, SFR1, NEK10, TRIM22, TCF24, TACR2, LAMTOR3, ITGB1BP1, RBM4, SDHAF1, BAD, MSRB3, CDH17, POPDC1, SNRPA, XBP1, ACAP2, MCL1, PSMD13, ACOT4, TRPC5, GLRA1, KMT5A, MAVS, GPR68, TEP1, XRCC4, CSF1, RPL23, NPM1, CD300C, CHRNA1, LARGE1, WLS, CYLD, SCN2A, ABCA3, CBX8, RC3H1, MVP, ABCA1, CRKL, RPL23A, PTPN11, ZC3H12A, EREG, CEP95, WDR75, PML, KPNA5, EGF, C3, CCR7, CNTF, NUPR1, PSMB6, NMD3, APOB, NOTCH1, WFDC8, SPTLC1, DNM1L, SYNE4, CCL11, KYAT1, MACIR, PPID, SECTM1, FABP6, FZD4, GABPB2, HUWE1, IPPK, SLC25A17, CRTC3, VPS53, TRPM4, GLI4, LEF1, CLVS2
Column: pone.0200003.s006.txt--Unnamed_1049

Genes (103): RAB11A, PELI3, AGXT, ZNF681, DDR2, TMED2, LIMK1, OPN1LW, ABCB4, SH2D1A, CUX2, C2CD2L, LLGL1, OR4S2, CCL19, SOX4, GSTM4, CPSF7, BCAP31, SUPT7L, ARHGAP9, ANXA3, UFM1, KISS1R, ZBTB38, APOC2, MKKS, NDE1, FAXDC2, SCD, CD86, CNOT2, STX1A, CCL3L3, PROM2, PKD1L3, HCLS1, SLC35B1, NUP88, KCNK7, PSMD14, FOXC2, NR4A1, AP2A1, RPS11, STXBP1, CCR3, SMAD6, ACVR1C, DDOST, BBS4, TP73, OR10J5, IFITM5, REST, ADAM8, RSF1, SERPINB11, CNOT6, PXDN, UBE2T, NCK1, SOX5, AARS2, PDCD2, MAEA, COG6, JAK2, TIA1, USP14, ARL17B, PRKAG2, PARP10, CCDC92, HYAL1, SLC17A3, PARD6A, TINF2, IFT38, PSME1, RAB8B, XCL1, LRP8, FA2H, TRIM13, MYF6, SEC24B, DNAAF2, PYGO1, TNFRSF10B, GAD2, PGAM2, PDK4, HOXA7, CMA1, RETN, ZGLP1, DDB1, CEBPE, TRPM2, OAS3, NAA15, PEX16
Column: pone.0200003.s006.txt--Unnamed_1050

Genes (103): ADRA1D, AZGP1, CCNA2, MISO1, NISCH, FGFR1, RABGAP1L, HECTD4, PTK2, SPIN1, MAPKAPK2, SLC4A1, UBR1, UBC, SMO, ZAP70, CPEB4, UBL4B, DUSP7, AJUBA, REEP4, PELP1, NRG2, MRPL24, CHRNA7, RAN, CDC37, SNX3, ATG14, OPHN1, ADAMTS1, RPS27L, MSMO1, MAOB, NEURL4, PPP1R1B, CSNK2B, ZBTB1, DERL1, TGFBI, USP47, ASPG, CACNG8, FARP2, NCOA6, CACNA1A, SRP19, SLC37A4, ZNF326, GALR3, SERPINB1, AGT, ADGRB1, GAL, STAC3, RGS16, VIM, NOTCH3, KPNA4, GTF2H2C_2, SCP2, SMG1, RACGAP1, RPP14, TGFB1, BCAP29, CPA5, ECE1, TCF7, LRRK2, RNF152, PLK2, DNAAF11, SREBF1, ZNF74, SCN5A, GLIS3, PSMD12, GNAI3, CRYGA, HSD17B3, ICMT, IL10, PSEN1, NLRP6, FEZ1, DDIT4L, TNFSF11, ULK1, SHH, ADIPOQ, OVGP1, GPAM, CNOT3, CD28, OR8U1, EPHA5, PGLYRP2, CAMK1G, CYB5A, STARD7, PREX1, TLCD3B
Column: pone.0200003.s006.txt--Unnamed_1051

Genes (103): CAMK2D, GNA13, MYDGF, PRKCB, SSRP1, BRIP1, MACO1, GRPEL1, ABCE1, PPP3CA, BCL2L10, MXD1, PMAIP1, OR4S2, PINK1, FOS, SPRED1, CDKN1A, POMT1, TNIP2, ZFAND2B, HPRT1, ADGRA2, RPS14, CHMP2A, STK3, ADCY9, RFFL, TRPM7, CCND1, ANPEP, SFRP1, COL6A3, RFX3, SIRT2, KCNK10, SDK2, DNALI1, MAP3K1, ATP2B4, PSMF1, HS3ST5, COX6A2, GAK, TSKS, VSIR, NDC1, VDR, RAB9A, ARPC2, HAVCR1, CCR6, TF, NFIX, IFI35, MITF, CAPZA2, DEGS2, XPR1, RACK1, CD36, NDN, DNAJB2, NOS1AP, COG3, CDKN2AIP, OR13C8, TAB1, YIPF6, PCDH1, TRIM32, ANXA11, DNAJC3, LRRTM4, ITPR2, TMEM150A, TRIM8, KCNC4, CHN1, GOLGA4, WNT5A, POSTN, USO1, ATF2, CANX, BAIAP2, LANCL1, RAMP1, B4GALT4, S100A10, TEAD4, OR1L8, NCAN, CLTRN, RPS15, FGFR4, MBOAT4, RNF144B, KLF4, NDUFB10, SHROOM3, CUL3, TBC1D13
Column: pone.0200003.s006.txt--Unnamed_1052

Genes (102): IL11, AGTR2, FKBP1B, HCRTR2, TMED9, TIMP3, PAPOLB, ADAMTS3, PTGDR2, LIF, ACHE, TNFSF18, MMGT1, CDK5RAP1, ACD, EPHB6, ATP5PF, KCNV1, PROS1, GDF7, PIK3R4, PLSCR1, ACOT1, PLA2G7, ZC3H12A, PI4K2A, ZC3HC1, KRTAP13-1, CD28, BMAL1, NOG, CHGA, RRP9, RNPS1, TRIB1, GAS1, FGF13, EML6, DAXX, SELP, SNX20, EBI3, ZIC2, MTUS1, ENY2, OR6P1, HCRTR1, H2BC5, INO80, HCK, PRPF31, SOCS3, FABP1, MZT1, TMEM63C, VPS18, GDI2, CEMIP, AMOT, NLRC5, ZBTB1, LRRC7, PIK3R2, AGBL4, STAT1, PI16, TRIP13, TRPS1, DERL3, CDK5, CCR2, RELN, CLEC5A, NLRP3, JMJD6, GSG1, ACER2, NEK2, NKX2-2, MYSM1, MAPK8IP3, CYP4F8, ANXA1, CREB1, ATP2B4, UNC93B1, TNFSF13B, ZGLP1, OXCT1, TCAP, CTSA, HHEX, DUSP8, OR4C6, LGALS1, CYTH3, IFNG, OPA1, NCOA2, RGCC, ERBB3, IFRD1
Column: pone.0200003.s006.txt--Unnamed_1053

Genes (103): FBN1, MXD1, ADRB2, SERGEF, CCDC124, MALT1, RYR2, CST4, DNMT1, NODAL, MYO1C, P2RY4, EPHA7, PRAMEF22, PCBP2, NMRK2, PRKAR2B, UPF3A, PRAMEF9, KCNK1, TGFA, LRRC19, PPARA, STK10, FGF7, GIMAP1, ZBTB38, ITGA4, HMGB1, TOMM22, TCEA3, ZNF148, MCIDAS, PDCD6, CD3E, SYK, NEUROG1, ATM, TXK, WBP2, MTOR, KNL1, ADCY3, F2RL1, RAB6A, SLC28A3, NRXN3, SUN3, PAQR3, BNIP1, TLR2, CLK1, PRKCE, BCL2L1, CADM1, RGS6, RHO, UNC5C, ZBTB7A, CYTH1, S100A1, HHATL, ABHD4, MRPS18A, DOC2B, SEMA4G, UPF3B, SETD6, GABARAP, SUPT5H, SLC39A4, IGL, FOXA3, DHX30, SASH1, KCTD16, MTMR2, SCLT1, TGFB3, WAS, ADRA2C, GATA4, P2RY12, HTT, SCN1B, HYAL3, PRDM2, PARP1, EFNA3, GSTT2B, COX20, TAF1, SPATC1L, AK8, VAMP7, PLCG2, UGDH, EDN3, ILDR1, RBMX, NTF3, KIF25, PNKD
Column: pone.0200003.s006.txt--Unnamed_1054

Genes (101): ANXA6, VCP, ILF3, WASHC5, FN3K, FOXN1, ADRA2C, ADA, POLR3B, SCX, RECK, TMEM129, PKD2, ZW10, CHML, HECTD2, TNFRSF11B, OR4C6, ASPSCR1, CNTNAP1, PIGK, NMU, MRC2, AAAS, RPS14, NPAS4, PLCL2, GNAI3, EIF3L, NLRP6, CTNNA2, KCNQ1, ZSWIM2, MEFV, SIX4, KLF17, CHRNB1, MRPL44, MED1, BCL10, S1PR1, CES5A, PPT1, VTN, OR6J1, CRHR2, NECAP1, RPS10, PAK4, UPF3B, RARA, LZTS2, ATP6V0D2, RABGEF1, AQP3, RAG1, CYLD, COX7C, PARP9, LCE2D, STEAP2, PTPA, PRKAG2, IRF3, ATP8B4, NAT10, CACNG7, NECTIN1, MRPS12, DLG3, MYH14, POLA2, DEFA4, RASAL1, ZCRB1, CPNE9, CDK5RAP3, C2CD5, TEKT2, SEMA4B, LEPR, NOD2, PEX2, PAX8, MRPS34, GNAS, KEAP1, SERINC2, ASB2, ERP29, CHRM1, PAX6, CNGB1, SLC7A5, GNG12, GDF11, APOC3, NELFE, DUSP6, P2RX2, NCOA3
Column: pone.0200003.s006.txt--Unnamed_1055

Genes (101): TMEM131L, OR4D11, PKP3, SHANK3, USP46, EXO1, PRKAR1A, PSMA3, PRDM1, GRM8, CHIA, BDKRB2, MECP2, KIF23, CASQ2, CDK13, VIPR2, PLXNB2, ZMYND15, TP73, DIPK1C, PRKD1, NOA1, MYH3, KCNG2, LMNB1, KRT85, CDH23, GUCY2D, IFI16, TDG, USP11, CRH, BST2, DYNC1H1, ARFGAP2, STIM1, BCL10, PLCB1, PRKCG, DDRGK1, AP2A1, CDK5, SHH, KREMEN2, ELAPOR1, WDR33, MFN2, AGER, SELE, ERCC4, STK36, S100B, ATP5F1A, NQO1, VAV3, MSX1, RPL32, WDR48, INHBB, CX3CL1, LGALS13, FMN1, SMPDL3A, SERAC1, NSUN4, EPHA8, SLC37A2, FGF1, MDM2, RAC3, MSR1, PAN2, CALCA, MRPL2, CKM, ATP13A5, GFAP, DAB2IP, NEDD4, CYP27B1, GSK3A, AURKAIP1, USP20, SERPINB3, OR1G1, CHCHD1, RPL30, TUBGCP4, FDFT1, GLO1, PSMD8, SLC34A3, RAB7A, GTF2B, TSC1, RAPGEF2, SLA2, RAPGEF4, DLGAP2, HCK
Column: pone.0200003.s006.txt--Unnamed_1056

Genes (103): PIWIL2, EGR2, FZD7, RAN, CXCR4, AXIN1, NEK7, PNPLA8, MCUB, CD74, MNDA, CBLC, POT1, ATP2B4, SNX14, SCG2, FYN, EDAR, RBM12B, OR5B3, ADAM17, CYFIP1, PRPF19, DPP7, RHOD, CDKN2D, TBC1D4, PKDCC, DUSP4, HEXB, PRKD1, ZNF268, CPT2, RASA3, LRRC8E, CXCL13, THOP1, YIF1A, MAD1L1, PRDM14, GNAT3, PLA2G1B, LAT, GPER1, PLEKHA1, COG8, CCL17, ZNF383, BMS1, CACNG4, PPP2R3B, AKAP8L, PRAMEF17, FGG, DEFB107B, ASIP, LEO1, THBD, FBXO11, SLC8A2, NDEL1, CKLF, IRF1, KCTD15, FGA, KIF14, LTF, SCNN1B, TRIM29, POLR1C, MAPK12, CASQ2, COX18, MIF, OPRM1, SEZ6, ZSCAN10, SLC35B2, VWC2, TMEM43, MRPS10, RAB3D, MAP3K12, VCP, CDK4, ATL3, IRF3, MAP1A, IHH, IP6K2, AQP9, RYK, TAOK3, MTUS2, B3GNT2, ADGRG2, PTCH1, YWHAZ, PCID2, KCNH7, ZNF214, CSF2, ST8SIA4
Column: pone.0200003.s006.txt--Unnamed_1057

Genes (102): SLC22A17, TIMELESS, PRCP, VAMP2, TMEM64, DEFB124, ITGA5, SSX4, BEND6, LRP1, SAMSN1, DEFB103A, NALCN, OXER1, HSPA4, DLST, BDKRB2, OTUD7A, EPHA4, OVGP1, BUB1B, ZDHHC13, MATN1, SMURF2, MYOCD, MYL4, ADAMTS9, NDUFS7, COL28A1, IRS1, ITSN1, SGK2, CPSF6, GABRA4, GRIK2, PIK3CG, SMARCB1, SOX9, KSR1, TGFBR3, CGAS, RAMP3, PRKACB, TAC1, FGF19, ZSCAN12, NOS1, ACAA1, SRP54, PHOSPHO1, CD63, SLC7A11, BTC, CPA4, NFATC4, ENPP2, PDGFB, CLEC6A, KIF13A, SASS6, TRPC6, AKT1, P2RX2, FZD7, TET2, NEK7, UXS1, DYNLL2, DRAM2, IL36A, KIFC2, AKAP8, CHAC1, SHISA9, SEC14L2, RNLS, CYP27B1, IL9R, TSC2, CRIP1, ASCL1, PSTPIP1, TBK1, H1-3, ARL2, SLC18B1, TRIM14, UGT1A1, SLC39A5, NFKB2, TNFRSF11A, TBC1D26, OR11H1, PSMB10, INSM1, PHLPP2, STK38L, CITED1, PDX1, GDF2, TUBB2A, EIF4H
Column: pone.0200003.s006.txt--Unnamed_1058

Genes (102): HTR2A, CD320, ARF1, RBAK, PLA2G4A, FOXP3, FFAR3, MUC3A, CDC34, PSME1, LRP6, COL4A5, ATP1B1, INCA1, HIF1A, RUNDC3A, RTP5, BBS2, TRIM34, AURKA, FIG4, GJB1, HLA-DMA, UNC5B, ACTB, RHOB, NUP62, CXCL3, ACTL6B, PALM3, NLRP5, CTR9, BNIP3, HDAC1, EPO, TAS2R39, BMP1, ARID1A, OLFM2, HLTF, AMFR, DAG1, ADAP2, AQP5, NSF, USP37, CDH2, UQCR11, DNMBP, LMAN1, RNF122, CRABP1, BPIFA1, SHPK, PEX3, TNFRSF21, CTNNB1, DRD2, TRAF3, KCNMB4, NLGN4X, APBB1, MGMT, SLC6A2, DCX, OXR1, RAB2B, PDLIM1, SCYL2, STX4, ADCY1, CNTN1, ACVR2A, PLA2G2D, MAP2K5, ATP8A2, PRAMEF9, TIRAP, PTBP1, SCGB1A1, CCDC81, EPS8L1, USH1G, KLC4, KIZ, PTPRZ1, RPS6KA3, HTR1F, H3C7, CANX, SPANXA1, ANKRD2, BPNT2, EXOSC6, AHR, ABCG1, NBN, DNALI1, PTGIR, NCF1, TOMM5, TRADD
Column: pone.0200003.s006.txt--Unnamed_1059

Genes (102): TFAP2B, KCNH1, ANGPT1, ATG4A, JMY, EEF2, SLC8B1, RHOBTB1, MMP2, HYAL1, CIB1, CR2, BMP8A, KCNA1, RAP1GAP, HAUS8, BRI3BP, MAP3K11, GABARAPL2, ELF3, HMGCR, KLF11, KRTCAP2, ICOSLG, MCOLN2, ARF6, TOP1, OBSCN, ARSB, CHRNE, ATXN7L3, ALB, LIG3, PTGS1, RBM15B, PIP4K2B, ATXN7, INPP5K, C5AR1, AK5, PHLDB2, POLR1D, ZNF177, SLC20A1, CHD5, KISS1R, RASSF1, LAMTOR1, NAGK, MEOX2, NNAT, HDAC5, CYP21A2, TSPAN1, ABCC9, SPMIP6, MYH9, CLEC4M, CCR4, ITGA3, MRPS18B, ICAM1, ZMYND11, ASIC5, OR2A4, LZTS1, TMC1, LOXL3, MYH10, ARL2, POLD1, M1AP, TERT, NUP107, KTN1, OR52W1, SNX19, CLEC10A, CHST15, ABCD3, KIFC1, MAP4K5, LDHC, RNF126, EHD2, TCF7L2, BID, SEMA5B, ZFPM2, CACNG3, KRTAP1-3, TRIP10, LRRC4C, PTTG1IP, CD3E, NEUROG3, AK2, ATAT1, DAPK3, PAFAH1B1, IFT80, SLC30A5
Column: pone.0200003.s006.txt--Unnamed_1060

Genes (96): TMEM106C, STC1, THBS1, TMEM150A, IFT74, SF1, KLF11, ITGAM, FOXM1, GJB2, ADPGK, KIZ, TLR4, RIDA, RNF113A, CHAF1B, KIF9, SDC1, SH3PXD2B, XRCC1, RPS19, RASSF1, AMHR2, SLC25A44, HIPK3, AREL1, LEF1, GNL3L, FTL, NME5, ARRB2, TJP2, CBY1, IRGM, HTN3, PSENEN, TRAF2, CASQ2, SLC30A9, ADD1, H4C6, ESR1, WFS1, PSAT1, CRABP2, OR11G2, EN1, TLN1, CIB1, RYR3, UBE2Q2, CETN3, GRHL2, GPR101, TNNT3, ACAD10, S100A9, SPACA9, CCL1, SEC23B, GPR68, DRD2, LRRCC1, FGL1, IL5, RGCC, SERP1, FGFRL1, TAS2R9, TXNIP, DBNL, MEF2C, PRAMEF22, RAB13, FOXP1, DNAJC10, FLOT1, FUT4, FKBP1A, TLE4, FRS2, CALM3, TGFBRAP1, TIMELESS, KITLG, SPTA1, ITGB1BP1, FOXJ1, TOP3B, CORO1A, NPFF, SLC26A7, RAB26, ITGB1, AKT1S1, WDR36
Column: pone.0200003.s006.txt--Unnamed_1061

Genes (102): CYP19A1, OLFM4, TNFRSF4, SYT9, PLD4, HK1, RPS2, PLIN5, DRC4, RCC1, NOS1AP, ACD, TFG, TRAPPC5, MCRS1, PDIA4, OR56A5, CENPB, TBXT, H3C10, GCLC, OR8I2, TRPM4, AKT1, C5, CLASP2, SEMA4F, DIAPH3, LRRC4C, TNFRSF9, APC, FAF1, YAP1, EIF3E, ELMO3, SENP2, CYP27B1, FIGLA, DVL3, NME9, DALRD3, SKIC2, NTN1, MOAP1, UQCRC1, CCDC141, GPHN, RAB5B, USP21, MAML1, POLG, MICB, CD300A, MYO18A, JUND, TRIM32, GHSR, PTPN1, OR4F15, FAM20C, CHRNA2, PHKB, MYH4, SLC11A2, NME4, EFNB1, S1PR1, HAP1, KIF14, KATNAL2, RNF187, RPS13, CD70, CFTR, OR5A2, PLD2, PPP1R16B, PPARA, THOC6, KRTAP9-1, PHF6, STAB2, MMP27, EOMES, PPP3CA, HOXB3, MAPK15, YWHAG, LMAN2L, MARCKS, PSAT1, ZBTB46, RIN3, CREBZF, KAT5, NPAS2, KCNE1, FXYD5, XRN1, NADSYN1, MS4A2, SLC37A3
Column: pone.0200003.s006.txt--Unnamed_1062

Genes (100): ACTR1A, SPN, KCNS3, ARPC1B, MIDN, C1QBP, ARPC5L, APOL5, DCN, TESC, APOO, ECPAS, PF4, PGRMC2, SERPINE2, RASGRF1, ZFAT, PASK, RAPGEF1, MAPKAPK3, CCL11, NPSR1, AKAP6, MCCC1, TMEFF2, PLA2G2D, TUBB, TUFM, BLM, GABBR1, TOMM34, GLRX3, ERI1, MTF2, CALCR, MARF1, ABCB1, KCNA6, FASTKD3, RPS27A, TSPAN12, NIPSNAP2, ADAMTS10, KCNC2, ALOX5AP, ERCC5, USH2A, CD81, CD86, COMMD1, DUOX2, ITGB3, WNT11, IFNLR1, WNT10B, POM121, COPG1, SEC31A, ATRX, SPP2, RHOC, GDE1, SHISA5, SSR3, PJA2, SASH3, PRKCZ, TP63, TRPM7, SCIN, EPHA4, IGF1, INSIG1, TFAP2A, SYNJ2, ATXN10, RHOBTB3, TAMM41, GFPT1, SHROOM4, WNT3, ZDHHC21, PSMC1, NT5C, LRP8, PLA2G2A, TTLL6, PIP5K1C, NOS1, NUDT4, UBE2L3, P2RY13, TNF, ECE1, UBE2C, IL1RAP, POU3F1, MAP3K2, NLRC4, ATP2A1
Column: pone.0200003.s006.txt--Unnamed_1063

Genes (102): SV2B, LATS2, MYO1D, TBC1D9B, RPS20, ZNF768, PROK2, DCXR, SYNCRIP, EDNRA, FKBP8, HLA-DRB5, EPS15, TFAP2D, OR2B8, CCL4, SOCS5, CNR1, RAN, TMUB1, IKZF1, RILPL2, TECR, TMOD1, IFT57, DISC1, RPL10, DDX54, VEGFA, ZNG1A, PSMA7, KDF1, RPS6KA1, PMVK, USP2, TAOK2, CNGA1, ZBTB32, CCN2, TLR1, CHMP4A, FXYD4, ANPEP, MMP7, IRS2, NOS1, FNDC5, HNRNPK, SORD, CNOT6L, IL1B, RACGAP1, MKNK2, ANK2, CCS, KLRK1, BRCA1, NR4A3, SMARCA4, ASAP3, ERAS, KLB, LSM1, KPNA1, ARL2, CCNA2, ZP2, CHRNB2, GATAD2A, GSTP1, TINF2, SENP1, SLC26A6, APOB, METTL3, EPYC, FLNA, CHCHD1, CHEK2, CALHM3, NEK10, COCH, NME3, TIMM17B, WNT3, CCNT1, RALGAPA1, UTF1, GAS6, UNC13D, SEMA7A, CD44, AOX1, UPP1, CLN6, SCGB2A1, MAP2K3, RNF19A, SLC22A4, SEMA3F, GNAT1, CAMK2D
Column: pone.0200003.s006.txt--Unnamed_1064

Genes (100): CRP, CYFIP1, ITGA11, OR8B12, COL1A1, KITLG, OR13J1, ARID4A, PFKFB1, UBE2W, MSTN, PCF11, GOLGA2, ABCD3, MAP2K1, MRPL44, CBX3, CHAT, ADAM19, PTK6, CACNA1C, MAGED1, OR10W1, EDN3, FUT4, WFDC8, COMMD1, S100A6, CCL23, FMOD, FAIM2, PAX2, GLYR1, PPP1R9A, TRAM1, PTPN6, ATP10B, ARSG, PTDSS1, ALKBH1, CRYAB, POU3F3, DMRTA2, ARC, PKMYT1, TOB1, CDK5RAP2, PEX7, KYAT1, CYBA, AQP8, CSNK2A1, SCAND3, AACS, IL1RAP, WRN, TARBP1, BBIP1, AREG, CXCL16, WTIP, SFTPC, LRRC4C, AP1S1, TOM1L1, SNAP47, NR2F1, SV2A, SAE1, PSMD5, PACSIN1, FLCN, NLRC5, ADM, KCNE2, TNIP2, EPYC, ACADS, NRK, SKIL, GSX2, BFAR, NLRP10, CDH1, CHEK1, ADAM9, MVD, SFXN3, CERT1, FCN3, PCM1, YAF2, BMP4, RORA, PGAM5, CXCR4, SLC5A10, EYA1, CAD, SLC25A28
Column: pone.0200003.s006.txt--Unnamed_1065

Genes (102): EDN1, AP1AR, APC, GABRR2, PKP2, BET1L, BIRC2, CD109, ATP1B3, NR4A2, TGFB1, COMTD1, OR11L1, SHC4, KIF4A, RNF13, DCLK2, GPX5, SLC35C1, MZB1, AHRR, NTRK1, DLL1, S100A14, DNAH5, APEX1, TOR2A, KNG1, RPS6, UGT2B15, CD5, PDGFB, HLA-E, H3C8, TMEM208, NPM1, LONP1, SLC10A1, ANAPC15, SLC4A4, GIGYF2, AJUBA, IFNA8, ADARB1, LRRK1, DLL4, EGR2, PTPRM, ZNF385A, OR51M1, NAB2, CALM3, DYNC2LI1, TNFRSF1A, LRRK2, SFRP1, GAA, CITED1, MRPS12, MAP2K5, CCL7, VEGFB, NCSTN, ZBED5, PLG, SERPINB3, TRIM21, PSMC3, SV2C, PSEN1, JUN, BPIFB3, TBPL2, GATC, SDHC, NFKB2, PRDM2, DDX20, ERO1A, NRXN3, KIF3B, WFIKKN1, DICER1, RBM4B, NFIB, IQGAP2, TLR10, MYL10, VANGL2, TRRAP, KALRN, CDY2A, TFAP2B, GNAI3, TGFBR1, PARD3, OR4M2, GHR, CLIP3, KIF2C, NR0B1, MYADM
Column: pone.0200003.s006.txt--Unnamed_1066

Genes (102): ATP5F1E, KIF13A, VLDLR, SREBF1, CALM2, IL1B, MEPCE, ADRB2, BOD1L2, HLA-DRA, CSF2RB, PTP4A1, LXN, NT5C, SIM2, ESR2, ST14, HMCN1, HM13, ERCC1, ENPEP, IZUMO1, SRGAP2, ARL5C, RIMS1, GATA3, YWHAG, PRAMEF17, EIF3I, KRT39, TRIB3, ANAPC7, PDIA3, ANKIB1, AGMO, STAU2, EIF2AK1, KCNV1, ZNF335, ING2, GTPBP4, LMTK2, LGALS9, LGALS1, KLHL20, LPA, PDE6C, DCN, DYNLT1, PKDCC, AQP10, PRKCZ, STK35, IGF2R, SLX1A, HHIP, TBL1XR1, ANKRD54, FOXA2, FCAR, VTN, MRAP, IKBKE, TREM1, NARS2, ACADL, GLI1, SCN3B, H4C8, PSMC4, KAZN, USP8, CCL13, KCNK15, PTPN22, ADIPOR2, NXT1, TMEM115, CYTH2, SETX, TAS2R60, GPD1, CLEC4E, IRF4, CSF3, FZD6, DRAM2, PCSK9, TLR8, MAVS, CCL18, SLC29A4, OTUD7A, KCTD17, OR52N5, NEDD4, ACADS, ABRA, ADSL, APOE, MLKL, PAK1
Column: pone.0200003.s006.txt--Unnamed_1067

Genes (102): RGS11, NOTCH1, OR51E2, PHOX2B, NDRG2, ZNF598, VPS41, PRKCG, DCHS1, BSG, PIK3C3, GHRL, TTK, IGFBP5, SLC45A2, FABP1, IRF3, KPNA2, CX3CL1, SDHAF2, CD44, ADGRL1, ABCA1, H4C15, MET, PDILT, EBI3, GPAT4, CASP14, CHRDL1, TRPM2, SEMG2, RNF38, HOXB8, FZD9, PIM1, NR3C2, MAD1L1, SOCS1, CAPN3, TAB1, ST3GAL2, PDK3, DTX2, KCNJ11, MTOR, NAPA, CASP3, ACER2, HDAC5, NEUROG1, PTGER2, FEZ1, BLOC1S1, OR5M8, CLIP1, PITPNM1, AQP1, FERRY3, S100A12, E2F4, WNT5A, TACSTD2, CLPB, ELL, STRAP, ADAM8, FZD5, PAK3, GTPBP4, PILRB, DMTN, KIF20A, PPARG, ASAP1, CSF1R, H1-0, OPRK1, HLA-DRA, IFNAR1, AKAP8, ANXA3, IL1A, CCL3, PAFAH2, RTKN, REP15, TIMM21, TAOK3, ATP6V1A, HNRNPD, INO80, FGF10, PDXK, ENG, IL6R, PIGF, TICAM2, PLPP4, MAEA, ATP6V0B, EXOSC2
Column: pone.0200003.s006.txt--Unnamed_1068

Genes (101): ZNF540, XCL1, TNFSF4, LEFTY1, ACTL8, C5AR2, CD9, HSPA1A, BPHL, UBA1, CUL2, OPRM1, GHSR, RRAGA, LIF, AIF1, SEMA6B, METAP1D, THRA, PSMA4, CCL21, STK38, SNAP25, GUF1, LONRF1, AVIL, CSDE1, DMRT1, SDC2, FOXO3, N4BP2L2, PDK4, IKBKG, TLR9, SLC31A1, CRTC2, CTSV, PGLYRP1, KLF1, IL4, ALG1, AP3S1, NKX3-1, OR2L13, HSPA1B, NBPF10, ATP7A, ABHD12, PIK3R1, ADCY5, PACSIN2, CGAS, RANBP1, LRRTM4, HPSE, H2BC13, FGF20, ORAI1, SDCBP, COPB2, PRKCI, UBAC2, AKAP13, VAPB, TGFBR2, ATP6V0E2, MSMO1, HMBOX1, KRAS, NTF3, NEURL1, SERPINA1, FLRT1, TERT, TNFRSF18, SEMA6D, CD44, NUP98, PDXP, MEI1, CD36, FXR1, CTNND2, MMP9, RNF115, ITM2C, SERPINA9, SPIN1, CLDN1, DEFB104B, TLCD3B, RAD51D, HOMEZ, STRADA, MYH13, LTA4H, ERN1, PDE10A, ZNF207, ZPR1, IL34
Column: pone.0200003.s006.txt--Unnamed_1069

Genes (103): ATP2A1, PLCB1, TSHR, USH1C, YWHAZ, TRPA1, ENPP1, OR2A4, JAM3, CLDN3, CARTPT, VSIG1, HIC1, PTH, RPH3A, IL19, RIGI, MRPL41, SRC, GMIP, USP14, CELF3, PPP2R1B, OR4F5, LANCL2, C3orf52, LRP5, LRP8, LIPC, APP, SIRT4, PCBD2, SLC12A8, GNB3, IL36B, CAMK1, IL31RA, SERPINB11, ERO1A, ANK3, RCC2, CDKN1C, KCNE5, PRKAR1B, INS, TRERF1, PDK2, PLCB2, BAMBI, MET, PAQR3, DNAAF4, CHRNA6, LILRB2, DIO2, IGFBP3, PELI3, VAV2, HACD1, RHOT1, BYSL, SHANK3, LACTB2, EIF5AL1, POLE, YWHAE, FBXO31, HCRT, IFNLR1, BDKRB2, FBXL19, GRSF1, ACTR3, JAGN1, ATP13A2, FGF7, TBX1, PGLYRP1, SNRPD2, FABP6, PLXNA3, NFKB1, PLA2G6, SLIT2, ATF1, FHIP1B, VPS26A, FAM20A, PARL, CHTOP, MMD, RTEL1, RELN, ABCF1, PEX2, S1PR5, EIF2B4, CAD, CA2, NCAN, PPEF2, STX6, PSMD14
Column: pone.0200003.s006.txt--Unnamed_1070

Genes (103): OR52N5, ADAM21, CENPA, FZD1, SEC63, MAD2L1, FTO, AP3M2, CREBBP, PIK3C2B, RAB12, PTGER4, SPA17, JAK2, TOPBP1, ZRANB2, KLF15, SLC19A1, SUFU, C1QL4, OR2W3, NEK2, FGF7, NDNF, CRPPA, ISCA1, ATG4D, TCIRG1, SORBS2, RPUSD4, TGFBR3, MAN1B1, ARHGEF33, DDX31, CTC1, MUC1, VRK2, RSPO4, DNM1L, EIF2AK3, TRIM38, RRAGD, TMEM119, TAF7, ARHGAP23, DEFB127, NLGN4X, SPEG, MEF2C, GSTT2, MAX, PSMB7, VIPR1, AKT1, ATP1A4, PRKACA, UBE2C, IFNA5, EZR, RPGRIP1, PRKCD, SNAP29, STXBP1, PSMC3, EPHX2, ATP1B1, DCTPP1, IL13, BICD1, SEMA4D, PDE3B, SPTAN1, GIPR, KYNU, CAMSAP2, CPLANE1, IKBKG, TNFAIP1, OPTN, CACNG5, KRT12, CAMTA2, ITGA5, TFDP3, ELANE, LYRM2, TTN, GUCA1A, PPP3CB, KCNK3, PSD2, HDAC1, PLA2G15, FKRP, APP, NKX2-1, ACAD11, ASTN2, ACP6, SRGAP2, TMOD1, IKBKB, FCER1A
Column: pone.0200003.s006.txt--Unnamed_1071

Genes (102): FARP2, ANXA1, PDIK1L, XK, RRAGD, TNFRSF13C, TLR9, PTGER4, NSMF, SAR1A, ENPP1, SLC25A4, PPP1CA, SESN2, SOS1, SLC17A7, CCN2, AKT1, GP6, BIN2, UNK, AK5, TXLNG, PREB, SIN3B, LEO1, EIF2AK4, PPP2R1B, DEFB1, VAMP3, ADAMTS8, AGPS, ADCY6, FGFRL1, TDG, SPC24, ADAMTS13, MYO6, CD5, FZD4, ZNF79, SLC13A4, ACR, MCU, IL6ST, XBP1, ADAMTSL1, PF4, LMAN2, SLC22A10, VPS33B, DDX25, PTCH1, CCDC124, FEN1, ARAP3, SLAMF6, BAP1, CASP3, GLI3, EGR4, NR3C2, SYNGR1, WBP11, HMGXB4, NR6A1, NDUFS4, KRTAP29-1, NXF2, NFKBIA, PDC, NUB1, SLC12A2, RERE, PCBD1, PINX1, ITGA1, DCPS, OR2G3, MAP3K5, HMOX1, NUP54, MTIF2, MSC, ERRFI1, KAT2A, FOLR1, DDIT3, KIRREL3, GNAI2, ACOX1, CHP2, GBF1, TRIM9, CCT4, FAM50A, TGFB2, ARHGAP24, HERPUD1, CIDEB, GPSM2, AK9
Column: pone.0200003.s006.txt--Unnamed_1072

Genes (103): ADIPOQ, HLA-DRA, ARPP19, XPO4, SEH1L, ADRA2A, MINK1, COA8, OR4M2, FYN, PLXNB1, BAK1, UBB, OTOG, EYA2, XIAP, TAB2, ADAM23, MYO5B, STOX1, WNT5A, LHX1, RIPK2, PLA2G1B, KCNJ1, TRIM75, CLEC4M, DEGS1, HAP1, LTK, TGFBR2, TRIM40, JTB, GABRA4, APOBEC3G, IGSF8, DRD2, DOCK9, OS9, NR1H3, ENPP1, B9D2, ADAMTS13, AGER, WDR75, IDH1, TSC1, CST4, TUB, TEK, CXCL10, APBA1, NPY2R, PGAP1, BMPER, CAMK1, TYRO3, SFN, SERPINI1, CRH, BMF, SLC16A1, GCG, DNA2, EGF, DUSP6, CTSK, PIGH, ATP5F1D, CLTB, PLEKHG5, STARD4, PRAMEF17, GPS1, OR52E1, APOA5, GLI2, UBAC2, RDH13, IL17B, TENM2, GTF2F1, TPR, ERH, CATSPER2, AKAP1, AKAP5, NDUFA13, SPINK6, GOPC, ARL6IP5, OR8B12, VCL, AKR1B15, NSG2, OR7A17, PKDREJ, GNAO1, ZIC3, SMAD9, COBL, MAP3K3, REPIN1
Column: pone.0200003.s006.txt--Unnamed_1073

Genes (100): RC3H1, KIF3B, PTK2B, DNAJA1, GLRA3, ALDH1A1, SEMA6A, PLA2G4A, CDS1, UGT1A1, CXCL11, IL6R, EDN1, MYO3A, IP6K2, CUEDC2, CCL25, KIF11, PAK2, ADCY4, TBC1D8, BCAR1, LRP2, CYCS, KITLG, BCS1L, DLX2, HSP90AA1, LPIN2, RXRA, WFS1, BRAP, IRAK4, ACOT13, FOXF1, PIK3CA, EGLN3, HTR3A, AHSA1, GLDN, MC4R, S100A8, BAK1, NRP1, ERCC6L2, ZNF112, CACNA1F, SLC15A2, RELA, LEP, TARDBP, BDKRB2, RELN, IFI6, NGFR, THBS1, JCAD, HLA-DRB4, RASGRP4, RNF126, TRIM10, FBLN1, CTSF, PLA2G3, ULK4, PSMD4, ZAP70, OR5A2, FGFR2, PI16, BASP1, NEUROD4, CDC7, NOP58, KRT83, ARRB2, KCNH2, TBC1D16, SNRNP200, SKI, NKX2-8, DHPS, SWAP70, DUX4, KCNC3, ATP5PO, AGTR2, MED1, BEX1, PTCH1, PKN1, DDX20, PRKCD, SLC22A11, DIAPH2, MOGAT2, BCL11B, USP28, TRIM43B, MTOR
Column: pone.0200003.s006.txt--Unnamed_1074

Genes (102): PLA2G1B, TMPO, AURKA, SLC25A5, NPY, HDAC1, AP1B1, TK1, SUN2, ABCG1, CAMK1, OR5L1, CBR3, CENPQ, CALCRL, DNM1L, HTT, RPL22, ERBIN, IPMK, PRF1, CTH, AMPH, SOX11, N4BP2L2, CCL19, CATSPER1, NF2, SFMBT1, DMAC2L, ZMYND10, MRPL49, CNBP, COPS8, FUT8, ZSWIM7, LRRN1, S1PR3, MLXIP, RNF6, SPDL1, ABCG5, BLK, SLC6A19, SOX17, STAB2, CYP2A13, OR14C36, MIF, NUS1, CORO1A, POLA2, OLR1, AKAP5, AAMP, ARX, FLRT3, TPK1, MTCL1, PRKACG, NABP2, GBF1, ZNF746, HMGCL, CSRNP2, ARNT, EP300, HPN, SLC6A7, CEP72, TRAT1, NEURL2, ESCO1, MRPS23, KL, GABRA5, PPP1R3C, DNASE1L1, SGK3, P2RX3, TINAGL1, DNMT1, PHPT1, FSTL3, MAP3K5, RTP4, PHB1, TXN, SRCIN1, CLIC2, MBNL1, MECP2, PRPF19, CD8A, MEP1A, NOLC1, EGR1, MUC16, PAFAH1B1, IFNA6, TLR9, ASXL2
Column: pone.0200003.s006.txt--Unnamed_1075

Genes (102): CBFA2T2, HAUS5, UBB, SMC3, KAT2A, BHLHE40, PSMD1, ME1, NR1H2, SLC6A17, VEGFC, LDB1, TCN1, FGFBP1, POLQ, CRKL, OR8B12, PRKCE, WIPF1, CHTF8, H3C14, TRIP6, PJA2, SLC9D1, RPH3A, AGL, WASHC1, YTHDF3, VPS16, PLA2R1, VAV1, ARRB2, ISLR2, GAD2, CXCL3, STAM, STK17B, PRKCD, LAMTOR5, DMPK, CCNQ, KHSRP, P2RX5, MYEF2, P2RX7, ANXA2, R3HDM2, TCF7L1, SLC11A2, TLR1, TNIK, NUP37, GRPEL2, ECSIT, LIG1, TRIM31, ERBB3, REEP4, TAF1, PLEK, ACMSD, OR5K3, BMP3, DHPS, APOA1, HJURP, HERC1, CDC27, MNAT1, CXCL6, RAB6C, CALCA, GAS6, TLR3, MYC, ST8SIA4, LTK, GATA3, MRPS23, STRADA, KALRN, NCOR1, LTBR, MAP2K4, OXTR, RPL8, LBP, FGF8, TLE2, ANGPTL4, PAPPA, PDE5A, CABS1, CSGALNACT1, PSMD5, NR1H3, CIB1, TBC1D25, MYO1A, EXOC8, OR4K17, ATP8B1
Column: pone.0200003.s006.txt--Unnamed_1076

Genes (101): HNRNPUL1, ATP6V1A, HSD17B1, ROCK2, CDC25B, ACAP3, PHTF1, APOBEC3A, FGF5, FANCL, AKR1C1, RHD, MALSU1, ADA, PDGFB, RIMS1, TCF7L2, WWOX, RPS14, ALLC, ZC3H11A, PLD6, PTEN, BTBD9, LLGL1, TNFRSF8, ENTR1, MORC4, ATP5MC3, MT1A, ATP5PF, STX12, MAPKAP1, POLR3F, AGER, CPLX3, RASAL2, INHBA, ADRB1, DBH, CAPRIN2, SREBF1, ALK, TTC17, RB1, IL20RB, TGIF2, ADORA2A, OR52N5, HIKESHI, SRPK1, MLST8, PLA2G4F, CDC27, AEN, RPS6KA2, CYP2E1, PLSCR1, FZD2, DVL1, HOXB8, RAPGEF2, VAMP2, COLEC10, DMTN, CD2AP, ADD3, CAMSAP3, ATP6V1C2, IKZF2, GPX1, CIDEB, PRAMEF22, PTGER4, ITGB7, CARD9, NUP153, NRBP1, RHOB, KRT32, ACVRL1, PAK3, GLUL, DMRT1, VAMP7, WIPF1, BCL2L1, PARK7, EPS15, PTPRZ1, CAT, NOBOX, AHCYL2, ADGRF5, GEMIN5, KCNJ1, NOD2, RIT2, BIVM, NCS1, USP48
Column: pone.0200003.s006.txt--Unnamed_1077

Genes (100): H2AC25, PIAS3, COL5A1, VPS35L, GSTP1, CNOT7, ITGAV, HS3ST5, NDUFB2, NR1I3, ANGPTL3, KDM3A, DNMT3A, RAC3, XIAP, USP33, ACCS, MRPS2, AMBP, PTPN5, GOSR2, CPEB2, PINX1, MYL12B, SEMA5A, SPO11, CHMP1A, SART1, NPEPL1, KDM8, BIRC2, ALKBH8, KCNT2, RICTOR, GABRR3, OR10S1, RASSF5, PI3, IFT46, GREM1, TMBIM6, NSF, ARAP1, CNOT2, PRIM1, SPARC, PLEKHG1, MAP3K2, ARRB1, NFATC4, GRIN1, CD24, SLC9A5, ANXA3, MORC3, VNN1, UGT1A7, UBXN4, ICAM3, IPPK, CRLF1, TSFM, GSTZ1, CNTNAP1, TBC1D15, TNFRSF17, CASP5, KCNH1, BTC, RBM4B, STXBP5, COQ10A, SLC38A4, TGFB2, A4GNT, ADRA2C, MYOCD, PLIN5, H4C14, AAMP, BOD1, NRIP1, KAT8, SLC40A1, MSN, CCND2, PDGFRB, LRRK2, RBBP4, DLG1, POT1, SCARB2, RANBP9, SPRR2B, OR2T5, RAB38, SCAP, SPAG5, LGR4, CCL5
Column: pone.0200003.s006.txt--Unnamed_1078

Paper: PMC6049916 (part 133 of 145)
